Paper: PMC12368478
Source: Rummagene, which extracts columns of genes from supplementary tables. Genes are given as human symbols even where the study used another organism, and not in the table's order.

Column: CMDC-20-e202500185-s001.pdf-2-LIGAND_ATOM
Genes (6): C2 C3 C4A C5 C6 RLN2
